Paper: PMC10807933
Source: Rummagene, which extracts columns of genes from supplementary tables. Genes are given as human symbols even where the study used another organism, and not in the table's order.

Column: NIHMS1954791-supplement-3.xlsx-Table_S1-Unnamed_1
Genes (85): PTPRF, HPD, DCXR, HINT1, NME2, HSPA8, SULT1A1, SHOC2, TPM3, MYO16, EFHD2, PRDX1, SULT1E1, ACAA1, FABP1, DMBT1, MYH10, MYH9, S100A6, GSTM1, NIT2, SPAG1, RIDA, AHCY, GSTZ1, SAR1B, ERBB2, RWDD1, MYH6, PBLD, KHK, SLK, CALD1, RRS1, GSTP1, FAT3, MYRIP, RNF40, ANXA2, QDPR, BHMT, SULT1B1, CYP21A2, ALDOB, LDHA, TTPA, BAAT, ADH1A, HPRT1, PPIA, SNX16, GSTM2, PRDX5, GSTA3, TPM4, GIT1, GSTA1, COMT, MYL6, BHMT2, ACTB, ACTC1, LUZP1, GNMT, SCN2A, CMBL, PRDX2, GSTA2, SNRK, ACOX2, FTCD, INSRR, GPX1, VCL, PGK1, UBC, CEP57, CSF1R, PRSS2, ACACA, UPB1, TKT, CSAD, DPYS, GSTA4

Column: NIHMS1954791-supplement-3.xlsx-Table_S1-Unnamed_8
Genes (111): BRMS1, PRDX1, AVIL, MGAT2, ASAP1, MNS1, ARF1, ROS1, AFP, HAO2, VAC14, TGM3, PAN2, SPC25, SUPV3L1, MARK2, TSC2, RPAP1, BAG6, TFB1M, DAPK3, MAST1, WDR91, PHYH, P4HB, LIPC, EFNB1, ALDH2, PLCL1, ACTB, GDF15, SAFB, MACF1, KIF5A, SCPEP1, SCP2, S100A6, RECQL5, APOE, CLSTN1, PXMP2, ACE2, PACS1, PRDX2, NISCH, SYCP1, SPEG, HCN4, ASB2, LONP2, TPM3, ACSL1, MED24, IL11, PLEC, CEP55, NXPE4, DNM2, NETO2, CLIP2, HACL1, AP3M1, NPVF, XK, TFRC, MYH9, GOSR2, PECR, EXOC2, MAP1B, CALR, ACAP2, FN1, MLH1, CLCC1, CCDC8, ECH1, GON4L, HSPB1, PEX14, NOS3, APOB, BLMH, DDC, CLHC1, ACOT2, ORC1, CYB5A, SCRN1, FABP5, TNIP2, RRAGC, BAAT, PURB, DCDC2, MEMO1, KIF15, ADAD1, RIDA, HSPA5, CPT2, PDS5B, ACTG1, CEBPG, MGST1, DSG4, SCN2A, TOP2A, ANXA2, ANXA3, DHRS9

Column: NIHMS1954791-supplement-3.xlsx-Table_S1-Unnamed_15
Genes (21): DSG4, LMNA, ROS1, NLRC4, TESMIN, CALD1, SCN2A, STRA6, PRSS2, STAB2, MED24, BRDT, ACTG1, STX17, UBR4, TRAK2, ABCB7, TOP2A, TSKS, SUGP1, HSPB1

Column: NIHMS1954791-supplement-4.xlsx-Bag6_KD_proteomics-Unnamed_1
Genes (202): BCAT1, KIF3B, UBE2I, WDR77, ACTN1, LYAR, SNX5, EWSR1, PSMD6, SSR2, TXNRD1, DZIP1, GNS, REPS1, TRPM4, SAP18, FABP4, SSH2, TCEA1, CAP1, WNK1, HCLS1, SNRPD2, HBE1, UBE2N, PSMD9, TTC1, PPP1CA, SNRPD3, HCFC1, PAM16, DPP3, EEA1, EIF3M, ILF3, TIMM10, CNPY2, GRB2, NUDT5, CYCS, TSN, RET, ASH1L, BLMH, SGTA, LLPH, CDC37, ATP6V1F, UBL4A, IDE, BAG2, TPP2, TPT1, LASP1, CNDP2, AHSG, CARM1, BCL7C, FUS, GRN, ACAA1, NUDC, APOA1, MRTO4, ARCN1, CAVIN4, MYL3, PAIP1, ADH5, UBE2M, VPS26C, NME1, PFDN6, HEY2, STRAP, MTAP, SCP2, LARP1, CAND1, PLIN3, COX6C, GAA, TPM3, CSNK2B, RBBP4, APOH, SNX3, AIMP1, PRPS2, TDRD6, TIMM8B, ERP44, CTSA, BID, CCDC6, PLEC, S100A6, ARPC2, UBAP2, PFDN1, PGK2, SLC32A1, TSNAX, IPO5, MANF, TPD52L2, GSTM1, WDR35, NUFIP2, BCL7B, GANAB, AHCY, CDK1, PGM3, ATG7, SBDS, FDPS, DPY30, TWF2, NASP, ALYREF, KMT2C, HDGF, EFHD2, PAK2, VASP, FUBP1, MAGI1, PPIH, DDB1, SNX12, ACLY, NOP16, ALDOC, RASA3, CNPY4, LAMB2, SNRPA, GATM, XPO1, STMN1, MYO7B, ELOC, RAB1B, AIFM1, HSPB8, SF3B4, PPP5C, COX7C, ERP29, PSME3, PARK7, NOS3, ARF3, SARNP, BOLA1, SF3A1, RRBP1, HAGH, PFDN2, PAIP2, MAP9, CLPP, SNX1, MYCBP, UBE2K, TPR, CDV3, KIF5B, PCBP2, COPS4, ANXA6, SF3B6, BOLA2, ANXA1, OBSL1, PURG, NAA20, CFDP1, SCN2A, CXXC1, ALDOB, ANXA4, PCLO, TIMM13, NME2, EIF3E, COPS6, CORO6, DPP7, BCL7A, ANXA7, WASF2, OBSCN, ACTN4, CSTF2, ILF2, ARPC3, NRDC, SYNE1, CAPZB, GMFB

Column: NIHMS1954791-supplement-4.xlsx-Bag6_KD_proteomics-Unnamed_5
Genes (204): BSPRY, WDR1, HEXA, BACH1, BDH1, SFXN1, UBC, RBPJ, MTA2, DKC1, MLEC, CKAP4, ETFB, ASPH, HADHB, TFAM, LMAN2, RAB7A, COA3, RAB44, ALDH18A1, TMLHE, UBB, HNRNPL, MCFD2, PSMD2, BZW1, TMED5, RCC2, G3BP1, SURF4, LYRM4, PAFAH1B1, STT3B, BMAL2, HNRNPM, ATP5MG, NOP58, ACAT1, MCM5, WDR82, PHB2, CPNE2, CTR9, DDOST, ASAP2, EMC2, RPN2, SDHB, FAS, NAPSA, DHX9, UQCRC2, NONO, GNAI3, MCM7, SF3B1, BANF1, GSTP1, TECR, RRM1, MT-CO2, BICC1, RAB5C, LDHB, FKBP4, PSMD4, SLIRP, PLD4, IRAG2, RCN2, EXOC7, HADHA, RAB14, BTAF1, RAB18, TFRC, GLRX5, SMTN, LACTB, SAR1A, ETFA, TBL3, HK2, UCHL5, TMOD3, BTF3, SRRM2, COPG1, TSR1, STT3A, MFGE8, HMOX1, RAC2, NAA15, UMPS, APOB, PRDX4, NEFL, RRP12, SND1, GSTA3, SUPT5H, VDAC1, RAB6B, SRSF4, TMOD2, ASNS, VAV1, MTCH2, ACSF2, RAP1B, PPIB, TOMM34, LETM1, NOP2, RTN3, RPN1, STOM, ACADS, EMC1, SRRT, UTP18, COX5B, ARL6IP5, DPM3, UQCR10, ARF1, MCM3, EIF3D, MTX2, PHB1, CSDE1, OSTC, ESCO1, HM13, ADH7, HSD17B10, THRB, CLIP1, RBMX, GALK1, TPP1, CASP1, SUPT6H, APEX1, NOP56, DDX3X, RASEF, ACOD1, TXNL1, DHFR, PLEK, HMGA1, CD44, MCM4, RBM25, ATP5PD, LAMP2, CMC1, UQCRC1, GNAI2, ATP5ME, GLRX3, WDR43, HDAC1, TRAPPC14, PDIA4, ARF4, RAB10, CMC2, ADK, LRRK2, VPS35, GPD2, DDX21, VPS29, UQCRH, HPGDS, CD68, ACADL, DDX5, APOE, OXSR1, PTBP1, ACADM, VDAC3, TUFM, SYNC, TMED9, RTN4, AIMP2, RAB6A, RAC1, SAR1B, SOAT1, EMC8, ARL8B, CREG1, MTDH, VDAC2, HNRNPU, PPP4R4, KRT8
